Gene lists read by software from the paper's tables and supplementary files (Rummagene). Names were converted to human gene symbols, whatever the organism studied; row order is not kept.

Genes (55): ABCA9, ACTL6A, ARK2C, ASNS, BCORL1, BEST2, C1RL, CCNE1, CCR8, CDIP1, CHST4, CKS1B, CLCN2, CPS1, CXCL3, CXCR5, DDX39A, DNAJC9, DUSP9, FCGBP, FZD10, GET3, GJB7, GRPEL2, GTF2E2, HMGXB3, IGFBP5, IL18R1, KCNJ13, KLRB1, KRT23, LEPROTL1, LRRC55, LSG1, NEXMIF, NFIB, PHKA1, POLR1G, PYROXD2, SIM1, SIX1, SKAP1, SLBP, SLC2A11, SNRPB, SORBS2, SRD5A1, ST6GALNAC1, STX19, TIMM29, TRAIP, TSPAN1, YWHAQ, ZBTB7C, ZFHX4
Column: peerj-08-8347-s002.xlsx-commonSurvival_genes_table-symbol
Caption: cancer types, while the two ECs share several common bad and good prognostic genes (**Table S2**)  The genes show common prognostic values between endometroid EC and serous-like EC  Click here for additional data file

Genes (38): AADACL2, ADGRF4, AHCTF1, AMY2B, APOL3, BMAL2, CASP14, DDIT4L, DGKQ, DNHD1, ESR1, FGF2, FOXL2, GATA5, GBP4, GBP5, HOXA11, HOXB4, IFI44L, IFIH1, IGFL1, KCNMB1, LGR5, MGST2, MKX, MSX1, MYOCD, NDP, OXTR, PKHD1L1, PTGIS, RAB23, RHEX, RNF183, SERPINB4, SUPV3L1, TDRD10, UPK3B
Column: peerj-08-8347-s001.xlsx-Sheet1-Uterine-specific
Caption: previously (Liu et al., 2008) to detect the tissue specificity of these cancer types (**Table S1**)  The organ-specific gene lists  Click here for additional data file

Genes (113): ABCB6, ADAM28, ADAMTS15, ARX, ASIP, ATP5MF, ATP6V0E1, BIVM, BMP6, CCDC8, CDAN1, CDH6, CFP, CILP, CISH, CLCF1, CLDN6, COL13A1, COL26A1, COL9A1, CRABP1, CRISPLD1, DHCR24, DOK5, DPT, EIF3K, EMILIN3, ESPN, FCGRT, FGFBP3, FOLR1, FOXL2, FST, FZD7, GAB2, GATA4, GATA6, GPR39, HAND2, HSD11B1, IGF2, IGFBP2, IQGAP3, IRF2BPL, ISL2, ISLR, KIAA1210, KIT, KLK10, KLK11, KLK5, KLK7, LHX1, LIN28A, LMX1B, LRFN1, MEOX1, MMP10, MPV17L2, MRPL41, MSLN, NMU, NRP2, NXF3, OLFML2A, PAEP, PAX8, PCMTD1, PDLIM4, PLAAT1, PLEKHF1, PRIMA1, PRPF31, RPL14, RPL38, RTN4R, SEMA3D, SERTAD3, SFXN4, SIGLEC11, SIM2, SLC34A2, SLC39A4, SLC4A11, SNCG, SNX6, SOCS1, SOCS3, SOX17, SPINT2, SPON1, STX1A, STYXL1, TJP3, TMEM100, TMPRSS13, TNFRSF10A, TOR2A, TSGA13, TSHR, TTC16, TYSND1, UPK1B, VIT, VTCN1, WFDC2, WT1, WTIP, XKR8, ZNF286A, ZNF503, ZNF77, ZNF92
Column: peerj-08-8347-s001.xlsx-Sheet1-Ovary-specific
Caption: previously (Liu et al., 2008) to detect the tissue specificity of these cancer types (**Table S1**)  The organ-specific gene lists  Click here for additional data file

Paper: PMC6955105
